Paper: PMC5870370
Source: Rummagene, which extracts columns of genes from supplementary tables. Genes are given as human symbols even where the study used another organism, and not in the table's order.

Column: 12951_2018_Article_356.nxml--Unnamed_0
Genes (9): ATP5PF F10 F11 F12 F2 F3 F5 F8 F9
